Paper: PMC12123283
Gene lists read by software from the paper's tables and supplementary files (Rummagene). Names were converted to human gene symbols, whatever the organism studied; row order is not kept.

Column: Vetworld-18-1014.nxml-Table_1-Gene
Genes (6): CXCR1 GAPDH IL1A IL6 TLR2 TLR4
